Paper: PMC5424530
Gene lists read by software from the paper's tables and supplementary files (Rummagene). Names were converted to human gene symbols, whatever the organism studied; row order is not kept.

Column: v1.xml-Table_3-mRNA
Genes (10): CXCL8, CD14, GBP5, ALOX12, CXCL1, TLR1, CCR7, IL6, SEC61B, ANXA1

Column: v1.xml-Table_4-mRNA
Genes (9): ANXA1, CCR7, TLR1, CXCL1, CD14, GBP5, CXCL8, SEC61B, ALOX12
